Paper: PMC8449443
Source: Rummagene, which extracts columns of genes from supplementary tables. Genes are given as human symbols even where the study used another organism, and not in the table's order.

Column: 13046_2021_2094_MOESM1_ESM.docx-0-qRT-PCR
Caption: 2−ΔΔCt method [33]. The primers used in qRT-PCR analysis are listed in the Table **S1**  Additional file 1: Supplemental Table 1. The primers used for qRT-PCR and ChIP qRT-PCR analysis. Supplemental Table 2. The antibodies used for Western blot analysis and Immunofluorescence. Supplemental Table 3. Selected genes in the microarray data following the GO analysis. Supplemental Figure 1. Representative images of the expression of ZNF507 (red) and NeuroD1 (green) assessed by immunofluorescence in the hyperplasia and Gleason grade 4 PC tumor specimens (Scale bar = 100μm, blue: DAPI staining). Three independent experiments per each target were performed. Supplemental Figure 2. (A) Relative mRNA expression of ZNF507 in RWPE1, DU145, PC3, PC3M, and 22Rv1 cell lines measured by qRT-PCR. The data are presented as the Means ± SD from three independent experiments. *p < 0.05, **p < 0.01 versus RWPE1 cells as a control. (B) Representative images of protein expression data of ZNF507 in the RWPE1, DU145, PC3, PC3M, and 22Rv1 cell lines analyzed by western blot. β-actin was used as a normalization control. Three independent experiments per each target were performed. (C) Representative images of protein expression data from the nuclear and cytosol extraction sample of DU145 and 22Rv1 cells analyzed by western blot. LaminB1 was used as a normalization control for nuclear samples and β-tubulin was used as a normalization control for cytosol samples. Three independent experiments per each target were performed. (D) Representative images of fluorescent imaging stained with DAPI (blue), PI (red), and ZNF507 (green) (Scale bar = 50 µm). Supplemental Figure 3. (A) Representative protein expression data assessed by western blot for ZNF507 in scramble or shZNF507 DU145 or 22Rv1 cells, the lines selected from the qRT-PCR assessment of ZNF507 knockdown; shZNF507 #2 treated DU145 and 22Rv1 cells. (B) PCNA staining of the scramble or shZNF507 DU145 or 22Rv1 cells performed by immunocytochemistry (Scale bar = 50 µm). The graph below presents relative corrected total cell fluorescence (CTCF). At least 4 pictures from each sample were taken and the CTCF were calculated. (C) Colony formation of the shZNF507 treated DU145 or 22Rv1 cells performed by soft agar assay. The graph below presents colony number and relative diameter. Each experiment consists of four samples from the same group of cells were measured and the three independent experiments were conducted. (D) Representative images of the invasion and migration assay performed with the scramble or shZNF507 DU145 or 22Rv1 cells using trans-well plate (Scale bar = 50 µm). The graph below presents relative ratio of migration and invasion from the transwell migration and invasion assay. At least four pictures from each sample were taken and the three independent experiments were performed. (E) Representative images of protein expression data of E-cadherin, N-cadherin, Vimentin, Snail, and Slug in the scramble or shZNF507 DU145  [...]
Genes (17): ANKRD1 CDK1 CDK2 CDK4 CDK6 CNTN1 FURIN GAPDH KLF8 MAP3K8 SBDS SCARB2 TGFBR1 TP53INP1 ZEB1 ZEB2 ZNF507

Column: 13046_2021_2094_MOESM1_ESM.docx-2-Gene_symbol
Genes (8): ANKRD1 CNTN1 FURIN MAP3K8 SBDS SCARB2 TGFBR1 TP53INP1
